Gene lists read by software from the paper's tables and supplementary files (Rummagene). Names were converted to human gene symbols, whatever the organism studied; row order is not kept.

Genes (15): CD14, FGF23, GABRA1, GAD2, GRM2, HCRT, HPCA, IL17A, KCNJ3, KCNT1, LGR5, SLC12A5, SOST, TPH1, VIL1
Column: CMMM2022-9914927.nxml--Name
Caption: red and orange (Figure 4). The specific top 15 core DEGs were shown in **Table 2**  Top 15 core DEGsTPH1GAD2VIL1CD14GRM2HPCALGR5HCRTSLC12A5GABRA1KCNT1KCNJ3IL17AFGF23SOST

Paper: PMC9470340
